Gene lists read by software from the paper's tables and supplementary files (Rummagene). Names were converted to human gene symbols, whatever the organism studied; row order is not kept.

Genes (28): DNAJC7, TNKS, SMARCE1, ATF5, STX18, TUBB, PGK1, EIF3H, AKAP9, DYNC1H1, MATR3, PCNX4, PAFAH1B1, KIF3C, ACTG1, ATF4, YWHAZ, ACTN2, FEZ1, EEF2, BICD1, DCTN2, YWHAE, PCNT, HERC2, NDEL1, DCTN1, YWHAQ
Column: JPATH2011-128318.nxml--DISC1_partner_gene_symbol
Caption: Antigenicity (B-cell epitope prediction) was estimated using the BepiPred server http://www.cbs.dtu.dk/services/BepiPred/ [32] (**Table 4**)  Viruses reported to bind to DISC1 interactome partnersACTG1ACTN2AKAP9ATF4ATF5BICD1C14orf135DCTN1DCTN2DNAJC7DYNC1H1EEF2EIF3S3FEZ1HERC2KIF3CMATR3NDEL1PAFAH1B1PCNTPGK1SMARCE1STX18TNKSTUBBYWHAEYWHAQYWHAZ

Paper: PMC3335463
